Paper: PMC9206229
Gene lists read by software from the paper's tables and supplementary files (Rummagene). Names were converted to human gene symbols, whatever the organism studied; row order is not kept.

Column: JEV2-11-e12235-s001.docx-0-Symbols
Caption: et al., 2019. In addition, the 3D aggregated hMSCs demonstrated lineage‐specific differentiation ability (Figure **S1**)  SUPPORTING INFORMATION  Click here for additional data file
Genes (35): ACTC1 ANKRD1 APOD B3GALT2 BMP2 C2CD4A C2CD4B CCDC190 CNN1 CPA4 CXCL8 CXCR4 DIAPH3 GALNT9 GPR84 HRCT1 IRAG1 JPH2 KRT19 LGR6 LMOD1 MMP13 MMP9 NTN1 OXTR PTPRQ SFRP2 SLC16A6 SMIM32 SPAAR SPP1 TAC1 TENM2 TENT5B TNFSF11

Column: JEV2-11-e12235-s001.docx-1-Symbols
Caption: et al., 2019. In addition, the 3D aggregated hMSCs demonstrated lineage‐specific differentiation ability (Figure **S1**)  SUPPORTING INFORMATION  Click here for additional data file
Genes (8): CXCL1 CXCL12 CXCL16 CXCL2 CXCL3 CXCL5 CXCL6 CXCL8

Column: JEV2-11-e12235.nxml--Symbols
Caption: DEPs were classified into different categories and matched results from the functional assays (Table **4**)  The identified DEGs (mRNA‐seq) and DEPs (proteomics) between 3D and 2D conditions for hMSCs and EVs, respectively, related to functional assaysHDLBPAPOECD274CHI3L1CD82NPTNEZRMSNCD248HMGB1CD81RAB27BVIMCD63FAPPDGFCNCLMYH9ROCK2YWHAZCTNNB1TGFB1TGFB2ANGPT1PLAUSERPINE1VEGFAGPX3GPX7PRDX1PRDX2PRDX6IDH1SOD2NRROS
Genes (27): ACTA2 ACTB ACTC1 ACTG1 CD9 CDH1 CDH2 CERK CHMP4A CHMP7 CLDN1 CLDN10 FGF1 FGF13 IL10 MMP1 MMP13 MMP3 MMP9 RAB27B SDCBP TGFB1 TGFB2 TUBA1B TUBB2A VEGFA VPS37B

Column: JEV2-11-e12235.nxml--Gene_symbol
Genes (35): ANGPT1 APOE CD248 CD274 CD63 CD81 CD82 CHI3L1 CTNNB1 EZR FAP GPX3 GPX7 HDLBP HMGB1 IDH1 MSN MYH9 NPTN NRROS NUCLEOLIN PDGFC PLAU PRDX1 PRDX2 PRDX6 RAB27B ROCK2 SERPINE1 SOD2 TGFB1 TGFB2 VEGFA VIM YWHAZ
